Paper: PMC10022277
Gene lists read by software from the paper's tables and supplementary files (Rummagene). Names were converted to human gene symbols, whatever the organism studied; row order is not kept.

Column: 12943_2023_1734_MOESM7_ESM.xlsx-Supplementary_table_3_del-GeneSymbol
Caption: and clinical data from 27 cancer entities available at TCGA were analyzed (Suppl. Tab. S**1**)  Additional file 7
Genes (481): ACADVL, ACAP1, ADAM28, ADAM7, ADAMDEC1, ADORA2B, ADPRM, ADRA1A, AGPAT5, AKAP10, ALDH3A1, ALDH3A2, ALDOC, ALKBH5, ALOX12, ALOX12B, ALOX15, ALOX15B, ALOXE3, ANGPT2, ARHGAP44, ARHGEF10, ARHGEF15, ARRB2, ASAH1, ASGR1, ASPA, ATP2A3, ATP6V1B2, ATPAF2, B9D1, BACC1, BCL6B, BIN3, BLK, BLTP2, BMP1, BNIP3L, BORCS6, C17orf100, C17orf107, C1QBP, C8orf48, C8orf58, C8orf74, CAMKK1, CAMTA2, CCAR2, CCDC144A, CCDC25, CCDC42, CD68, CDCA2, CDRT15, CDRT15L2, CDRT4, CENPV, CFAP52, CHMP7, CHRNA2, CHRNB1, CHRNE, CLDN23, CLDN7, CLEC10A, CLN8, CLU, CNOT7, CNTROB, COPS3, COX10, CSGALNACT1, CSMD1, CTC1, CTDNEP1, CTSB, CXCL16, CYB5D2, DCTN6, DEFA1, DEFA1B, DEFA3, DEFA4, DEFA5, DEFA6, DEFB1, DEFB103A, DEFB103B, DEFB104A, DEFB104B, DEFB105A, DEFB105B, DEFB106A, DEFB106B, DEFB107A, DEFB107B, DEFB109B, DEFB130A, DEFB134, DEFB135, DEFB136, DEFB4A, DEFB4B, DERL2, DHRS7B, DHRS7C, DHX33, DLC1, DLGAP2, DMTN, DNAH9, DOCK5, DOK2, DPYSL2, DRC3, DRG2, DUSP26, DUSP4, DVL2, EBF2, EFNB3, EGR3, EIF4A1, EIF5A, ELAC2, ELP3, ELP5, ENO3, ENTPD4, EPHX2, EPN2, ERI1, ESCO2, EVPLL, EXTL3, FAM167A, FAM86B1, FAM86B2, FAM90A10, FAM90A14, FAM90A22, FAM90A23, FAM90A7, FAM90A8, FAM90A9, FBXO16, FBXW10, FBXW10B, FDFT1, FGF11, FGF17, FGF20, FGL1, FHIP2B, FLCN, FLII, FOXN1, FOXO3B, FXR2, FZD3, GABARAP, GAS7, GATA4, GFRA2, GGT6, GID4, GLP2R, GLTPD2, GNRH1, GP1BA, GPS2, GRAP, GRAPL, GSR, GTF2E2, GUCY2D, HASPIN, HES7, HMBOX1, HR, HS3ST3A1, HS3ST3B1, IFT20, INCA1, INTS10, INTS9, ITGAE, KBTBD11, KCNAB3, KCNJ12, KCNU1, KCTD11, KCTD9, KDM6B, KIAA0753, KIF13B, KIF1C, KRABD2, KSR1, LEPROTL1, LGALS9, LGALS9B, LGALS9C, LGI3, LLGL1, LONRF1, LOXL2, LPL, LRRC75A, LYRM9, LZTS1, MAK16, MAP2K3, MAP2K4, MAPK7, MBOAT4, MCPH1, MED11, MED31, MED9, MFAP4, MFHAS1, MFSD6L, MICU3, MIEF2, MINK1, MIS12, MPDU1, MPRIP, MSR1, MSRA, MTMR7, MTMR9, MTUS1, MYBBP1A, MYH1, MYH10, MYH13, MYH2, MYH3, MYH4, MYH8, MYO15A, MYOCD, MYOM2, NAT1, NAT2, NATD1, NCBP3, NCOR1, NDEL1, NEFL, NEFM, NEIL2, NEK8, NEURL4, NKX2-6, NKX3-1, NLGN2, NLK, NLRP1, NOS2, NPM2, NRG1, NT5M, NTN1, NUDT18, NUGGC, NUP88, ODF4, OR1A1, OR1A2, OR1D2, OR1D4, OR1D5, OR1E1, OR1E2, OR1G1, OR1R1, OR3A1, OR3A2, OR3A3, P2RX1, PBK, PCM1, PDGFRL, PDLIM2, PEBP4, PELP1, PEMT, PER1, PFAS, PFN1, PHF23, PHYHIP, PIGL, PIGS, PIK3R5, PIK3R6, PINX1, PIRT, PITPNM3, PIWIL2, PLD2, PLD6, PMP22, PNMA2, PNOC, POFUT3, POLDIP2, POLR2A, POLR3D, PPP1R3B, PPP2CB, PPP2R2A, PPP3CC, PROCA1, PRPSAP2, PRR23D1, PRR23D2, PRSS51, PRSS55, PSD3, PSMB6, PTK2B, PURG, R3HCC1, RAB34, RABEP1, RAI1, RANGRF, RASD1, RBPMS, RCVRN, REEP4, RHOBTB2, RNASEK, RNF112, RNF122, RNF167, RNF222, RP1L1, RPAIN, RPL23A, RPL26, SACK1G, SARAF, SARM1, SAT2, SCARA3, SCARA5, SCIMP, SCO1, SDF2, SEBOX, SENP3, SFTPC, SGCZ, SH2D4A, SHBG, SHISA6, SHMT1, SLC13A2, SLC13A5, SLC18A1, SLC25A11, SLC25A35, SLC25A37, SLC2A4, SLC35G5, SLC35G6, SLC39A14, SLC46A1, SLC47A1, SLC47A2, SLC52A1, SLC5A10, SLC7A2, SMCR8, SMIM18, SMTNL2, SORBS3, SOX15, SOX7, SPAG11A, SPAG11B, SPAG5, SPAG7, SPATA22, SPDYE4, SPECC1, SPEM1, SPEM2, SREBF1, STC1, STMN4, STX8, SUPT6H, TBC1D26, TBC1D28, TEKT3, TEX15, TLCD1, TM4SF5, TMEM102, TMEM107, TMEM11, TMEM220, TMEM238L, TMEM256, TMEM88, TMEM95, TMEM97, TNFAIP1, TNFRSF10A, TNFRSF10B, TNFRSF10C, TNFRSF10D, TNFRSF13B, TNFSF13, TNK1, TNKS, TOM1L2, TOP3A, TRAF4, TRAPPC1, TRIM16, TRIM35, TRMT9B, TRPV2, TRPV3, TTC19, TTI2, TUSC3, TVP23B, TVP23C, TVP23C-CDRT4, TXNDC17, UBB, UBXN8, ULK2, UNC119, UNC5D, USP17L1, USP17L2, USP17L3, USP17L4, USP17L7, USP17L8, USP22, USP43, USP6, VAMP2, VMA12, VMO1, VPS37A, VTN, WRAP53, WRN, WSB1, XAF1, XKR5, XKR6, XPO7, YBX2, ZBTB4, ZDHHC2, ZFP3, ZMYND15, ZNF18, ZNF232, ZNF286A, ZNF287, ZNF395, ZNF594, ZNF624, ZNF705B, ZNF705D, ZNF705G, ZSWIM7, ZZEF1

Column: 12943_2023_1734_MOESM7_ESM.xlsx-Poor_better_table_4_DGE-Symbol
Caption: and clinical data from 27 cancer entities available at TCGA were analyzed (Suppl. Tab. S**1**)  Additional file 7
Genes (312): A2ML1, AADAC, ABCC8, ACP7, ADGRF4, ADH7, AHSG, AKR1B10, AKR1B15, ALDH3A1, ALOX12B, AMTN, ANKRD30A, ANXA10, ANXA8, ANXA8L1, APCS, APOH, ARHGAP36, ARL14, ATP10B, ATP6V1G3, BAAT, BPIFA1, BPIFB2, BTBD16, C4BPA, C6orf15, CA9, CALB1, CALCA, CALML5, CAPNS2, CARTPT, CASP14, CBLN1, CCDC190, CDHR2, CDHR5, CEACAM5, CEACAM7, CELA2A, CELA2B, CELA3A, CELA3B, CERS3, CFC1B, CGA, CGB5, CHP2, CHRM1, CHRNA2, CLCA2, CLCA4, CLCNKA, CLDN18, CLDN8, CLEC3A, CLPS, CLUL1, CNGB1, CPA2, CPLX3, CRCT1, CRIPTO, CRNN, CRP, CRYGN, CSAG1, CSAG3, CSF3, CSRP3, CTAG2, CTRB1, CTRB2, CTRC, CUX2, CXCL6, CYP1A2, CYP2C18, CYP4F3, DCD, DEFB103B, DEFB4A, DIO1, DKK4, DMBT1, DMRTA2, DNAH8, DNMT3L, DNTT, DPPA3, DPPA4, DPPA5, DQX1, DSC1, DSG1, DSG3, EPS8L3, EREG, ERN2, FABP6, FAM25A, FBN3, FER1L6, FGA, FGFBP1, FGG, FOXI2, FUT6, FYB2, GABRA3, GAGE12D, GAGE2D, GAL3ST3, GBP6, GC, GCG, GDA, GDF3, GDPD2, GHRH, GIP, GJB4, GJB6, GLB1L3, GLYATL1, GPR15LG, GPX2, GSDMC, HEPHL1, HHATL, HNF4A, HSD17B2, IGDCC3, IGFL1, IL1A, IL36G, IL36RN, INS, IVL, KCNC2, KCNH6, KHDC3L, KLK2, KLK3, KLK4, KLK6, KLK8, KLK9, KPRP, KRT1, KRT13, KRT16, KRT20, KRT24, KRT31, KRT4, KRT6A, KRT6B, KRT6C, KRT75, KRT78, KRTDAP, LCE3D, LCE3E, LGALS7, LGALS7B, LIN28A, LMAN1L, LY6D, LYPD2, MAG, MAGEA1, MAGEA11, MAGEA12, MAGEA2, MAGEA3, MAGEA4, MAGEA6, MAGEA9B, MMP1, MMP3, MUC17, MYEOV, NMRK2, NPY, NTS, OPRPN, OR51E2, PADI1, PADI3, PAEP, PCSK9, PDX1, PEBP4, PGA4, PGLYRP3, PGLYRP4, PI3, PIP, PLA2G2F, PLA2G4E, PNLIP, PNLIPRP1, PPY, PRAC1, PRDM14, PRSS3, PSMB11, PTPRH, PTPRZ1, PYY, RAET1L, RAG2, RANBP3L, REG1A, REG1B, REG3A, REG3G, RHCG, RLN1, RNASE7, ROS1, RPTN, S100A12, S100A7, S100A7A, SACK1A, SACK1C, SBSN, SCEL, SCGB1D2, SCGB2A2, SERPINB13, SERPINB2, SERPINB3, SERPINB4, SERPINB7, SLC13A5, SLC26A3, SLC27A6, SLC28A3, SLC4A1, SLC5A8, SLC6A15, SLC7A3, SLC9A4, SLCO1B3, SLURP1, SMR3B, SOST, SOX2, SOX21, SPINK1, SPINK4, SPINK7, SPRR1A, SPRR1B, SPRR2A, SPRR2B, SPRR2D, SPRR2E, SPRR2F, SPRR2G, SPRR3, SPRR4, SRARP, ST8SIA3, SULT1E1, SYCN, SYT8, TARP, TBATA, TCERG1L, TCL1B, TCN1, TFF2, THRSP, TM4SF20, TM4SF5, TMEFF2, TMEM215, TMEM40, TMPRSS11A, TMPRSS11B, TMPRSS11D, TPO, TRIM15, TRPC5, TSHR, TYR, UCN2, UGT1A1, UGT1A10, UGT1A6, UGT1A7, UGT1A8, UGT1A9, UGT2A3, UGT2B11, UNC5D, UPK1B, USH1G, UTF1, VIL1, VSTM2A, WFDC12, WFDC5, WNT7A, ZIC5, ZNF676

Column: 12943_2023_1734_MOESM7_ESM.xlsx-Amp_up_table_5-Amplified
Caption: and clinical data from 27 cancer entities available at TCGA were analyzed (Suppl. Tab. S**1**)  Additional file 7
Genes (52): A2ML1, AADAC, AHSG, APCS, ARL14, C4BPA, CALB1, CCDC190, CLDN18, CRCT1, CRNN, CSAG1, CSAG3, FER1L6, GSDMC, IVL, KPRP, LCE3D, LCE3E, LY6D, LYPD2, MAGEA1, MAGEA12, MAGEA2, MAGEA3, MAGEA6, MUC17, MYEOV, PGLYRP3, PGLYRP4, RPTN, S100A12, S100A7, S100A7A, SACK1A, SLURP1, SOX2, SPRR1A, SPRR1B, SPRR2A, SPRR2B, SPRR2D, SPRR2E, SPRR2F, SPRR2G, SPRR3, SPRR4, TMPRSS11A, TMPRSS11B, UGT2A3, UPK1B, ZIC5

Column: 12943_2023_1734_MOESM7_ESM.xlsx-DGE_Scr_SOX2KO_table_6-Symbol
Caption: and clinical data from 27 cancer entities available at TCGA were analyzed (Suppl. Tab. S**1**)  Additional file 7
Genes (610): ABCC4, ACKR3, ACSS2, ADAMTS20, ADAMTSL3, ADGRB1, ADGRB3, ADGRD1, ADGRG1, ADGRL3, AFF3, AGR2, AKAP12, AKAP3, AKAP8L, AKNA, ALDH1A1, ALDH3B2, ALDH6A1, AMZ1, ANGPTL4, ANK2, ANKRD18A, ANKRD18B, ANKRD35, ANKRD36B, ANO5, ANXA11, APLN, APOL2, AQP4, ARFGAP3, ARFGEF1, ARHGAP24, ARHGEF10L, ARHGEF2, ARHGEF6, ARMCX3, ARRB1, ARRDC4, ASAH1, ASAP2, ASB15, ASCL2, ATAD2B, ATL3, ATP10D, ATP1A3, ATP6V1C1, ATP6V1H, ATP8A2, AUTS2, B3GNT7, BACE2, BACH2, BANK1, BASP1, BAZ2B, BCAP31, BCL6, BHLHA15, BHLHE41, BICC1, BICDL1, BMAL1, BMF, BORCS8-MEF2B, BTC, BTD, BTN3A1, C3orf80, C6orf132, CALB2, CAPN2, CBLN2, CBX4, CCDC159, CCDC88C, CCNP, CD34, CD9, CDH6, CDK14, CDKN2D, CDYL2, CECR2, CEMIP, CEMIP2, CERK, CFAP43, CFAP69, CFD, CHRM1, CHRM3, CHRM5, CHST11, CHURC1-FNTB, CIB1, CLDN1, CLIP4, CLU, CNDP2, CNIH1, CNTNAP2, CNTNAP5, COL12A1, COL4A3, COL6A2, COMT, CORO2A, COX18, COXFA4L2, CREB5, CRIM1, CRIP1, CRISP3, CROT, CRTC3, CSAD, CSMD3, CSRNP3, CTNS, CTSA, CTSC, CTSD, CTSF, CTTNBP2, CX3CL1, CYP1A1, DBI, DBNDD2, DCLK2, DDR1, DECR1, DGKE, DGKH, DHRS2, DHRS3, DIPK2A, DLD, DMD, DMKN, DNAAF11, DNAH11, DNAH2, DNAI4, DOC2B, DOCK10, DOCK11, DPCD, DPYSL2, DSC2, DSE, DTX3L, E2F7, ECHS1, EDARADD, EDN2, EFNA5, EFNB2, EFNB3, EGLN2, EIF2B3, ELAPOR1, ELF3, ELMOD1, ELOVL5, EML2, EPB41L4B, EPB41L5, EPC2, EPDR1, EPHA2, EPHA3, EPHA5, EPHA7, EPHB3, EPHX1, EPHX2, ERBB2, ERGIC1, ERO1B, ERP44, ERV3-1, ESAM, ESPN, ETV5, FADS3, FAM153A, FAM20C, FBXL7, FBXO15, FBXO45, FECH, FERMT1, FGD6, FIBCD1, FICD, FKBP9, FLRT2, FLT4, FOSL2, FOXC1, FOXD1, FRMD6, FSBP, FSTL1, FSTL3, FYRD1, FZD4, GABRB3, GABRD, GADD45G, GATA2, GATB, GDNF, GFRA1, GGT1, GKAP1, GLI2, GLMP, GLYATL1, GOLGA6L9, GPER1, GPR158, GRAMD4, GRB14, GREB1, GRIA4, GRN, GSDMD, GSPT2, H1-2, H1-4, H1-5, H2BC18, H4C8, HAPLN3, HES6, HEY2, HLA-B, HLA-C, HLF, HNRNPH2, HOMER2, HOPX, HOXA10, HOXA11, HOXA13, HOXA5, HOXA9, HOXC12, HOXC13, HOXC4, HPGD, HRK, HSD17B14, HSP90AB1, HSPA5, HTRA1, HTRA3, HYI, ICAM5, ID1, ID3, IFITM2, IFITM3, IGF2BP2, IGF2R, IGFBP3, IGFBPL1, IL1R1, ILDR1, IRS1, ITGA2, ITGA9, ITPR2, JDP2, JMJD7-PLA2G4B, KASH5, KAZN, KCNG1, KCNH2, KCNS3, KIF26A, KIF5A, KIF9, KITLG, KLHDC8B, KLK2, KLK3, KSR2, LAMP3, LARGE2, LARP1B, LASP1, LBH, LDLR, LHX9, LITAF, LIX1, LLGL2, LRFN2, LRFN5, LSS, LTBP4, LUZP2, MAGED2, MAN1A1, MAN2A2, MANEA, MAOA, MAP1B, MAP2K6, MAPK8IP3, MARCHF3, MARCKSL1, MARK1, MAST4, MBP, MCCC2, MCRIP1, MEAF6, MED12, MEF2C, MEGF10, MELTF, MERTK, METRNL, MFSD6, MGLL, MIDN, MINDY1, MINDY4, MLPH, MMD, MMP14, MMP17, MNMIP1, MOCS1, MOSPD3, MPHOSPH6, MPP1, MT1X, MTCL1, MVP, MXRA8, MYB, MYBPC1, MYCL, MYDGF, MYO10, MYOF, NAALADL2, NAP1L3, NDRG4, NEBL, NFIB, NHERF2, NIBAN2, NID1, NKX3-1, NMRK2, NOVA1, NPAS2, NPM1, NPNT, NR2F1, NR4A3, NRARP, NRCAM, NRN1, NUAK2, NUCB2, NWD2, ODAM, OGDHL, OLFML2B, OSBPL6, OTX1, P2RY1, PABPC1L, PABPC1L2B, PAG1, PAPSS1, PARP9, PARVA, PAX1, PBXIP1, PCDH11X, PCDHB10, PCDHB11, PCLO, PCSK6, PCYOX1, PDE4D, PDE8A, PDGFA, PDLIM1, PEG3, PER3, PHACTR1, PHETA2, PHF21B, PIK3R3, PITPNM2, PKP1, PLA2G7, PLEKHH2, PLPP4, PLPP5, PLXNA2, PLXND1, PNMA8A, POGLUT3, POLN, POLR3C, POPDC1, PPCDC, PPP1R1B, PREX2, PRLR, PRPH, PRR5-ARHGAP8, PRRT2, PRSS27, PSME1, PTBP2, PTCHD1, PTHLH, PTPDC1, PTPN13, PTPRZ1, PXDC1, PXDN, RAI2, RAPH1, RASGEF1B, RASSF1, RBM47, RBMS1, RCOR2, RETREG1, RFC4, RGL3, RGS11, RHOBTB3, RHOV, RIGI, RIMS1, RND3, RNF144B, RNF24, ROBO2, ROR1, RORB, RPL17, RPL36A-HNRNPH2, RRBP1, RRM2, RTN1, RTN4RL1, SAT1, SCG2, SDC1, SDC4, SEC23B, SEMA3D, SEMA3E, SEMA6D, SERPINE2, SESN3, SGK3, SH3BGR, SH3PXD2A, SHANK2, SHANK3, SHB, SIPA1L2, SIX2, SLC15A2, SLC16A6, SLC25A25, SLC25A29, SLC25A43, SLC26A3, SLC2A13, SLC35B2, SLC36A1, SLC38A7, SLC41A2, SLC43A1, SLC6A11, SLC7A2, SLITRK5, SMPDL3A, SNTB1, SNX24, SOD3, SORCS1, SOX12, SOX2, SP3, SP8, SPART, SPATA33, SPDEF, SPHK1, SPOCK3, SPRY4, SPSB4, SPTB, SRD5A1, SRGAP1, ST13, ST3GAL4, ST3GAL6, ST6GALNAC4, STAC, STAMBPL1, STC1, STEAP1, STEAP2, STXBP6, STYK1, SULT2B1, SUSD5, SYNE1, SYNE3, SYNM, SYNPO, SYT4, SYTL2, TBXA2R, TCAF1, TCEAL1, TCIM, TENM1, TFAP2C, TFCP2L1, TGFBR2, TGFBR3, TIMP1, TIMP2, TJP3, TLCD2, TLE1, TLE2, TMCC3, TMEM125, TMEM131L, TMEM145, TMEM154, TMEM205, TMEM39A, TMEM51, TMT1B, TMTC1, TNC, TNK2, TNS1, TOP6BL, TOX, TOX3, TP53I11, TP53INP2, TPP1, TRHDE, TRIM14, TRIM36, TRPM4, TSC22D1, TSPAN8, TST, TTC21B, TTC6, TUBB, TWF2, UAP1L1, UBXN10, UCP2, UNC5C, VCAN, VWF, WDR53, WDR62, WDR81, WNT7B, WNT8B, WWTR1, XK, YAP1, YBX2, YJU2B, YPEL3, ZBTB4, ZDHHC1, ZFP36L2, ZG16B, ZNF217, ZNF385A, ZNF385B, ZNF569, ZNF592, ZNF723, ZNF729, ZNF77, ZNF841, ZNF98, ZNF99
